Source: Rummagene, which extracts columns of genes from supplementary tables. Genes are given as human symbols even where the study used another organism, and not in the table's order.

Genes (28): ATP1A3, ATP6V1C2, CACNG4, CNBD2, COXFA4L2, CREB3L1, CRKL, DGKD, FABP12, FABP2, FABP5, FGF12, FGF20, FGF3, IL1B, LCN1, LCN12, MAP3K6, MICU1, PIK3CG, PPP1R1A, PRKACG, RAPGEF3, RASGRP1, RASGRP2, RPS6KA1, SCNN1B, SLC27A1
Column: 13659_2023_423_MOESM2_ESM.docx-3-Gene_symbol
Caption: list of enriched GO terms shown in Fig. 3A–C is given in Additional file **2**  Additional file 2: Table S1. A list of GO terms presented in the dot plot of Figure 3A-C. Table S2. A list of GO terms presented in the dot plot of Figure 3D-F. Table S3. A list of the DEGs presented in the heatmap of Figure 6A. Table S4. A list of the DEGs presented in the heatmap of Figure 6C

Paper: PMC10766937
